Paper: PMC7505550 (part 1 of 2)
Source: Rummagene, which extracts columns of genes from supplementary tables. Genes are given as human symbols even where the study used another organism, and not in the table's order.

Column: mmc3.xlsx-Sars24h_vs_Mock_Up-Unnamed_0
Caption: at 72 hpi, indicating that SARS-CoV-2 infection leads to large-scale transcriptional dysregulation (Figure S4B; **Table S2**)  Table S2. List of Differentially Expressed Genes in Choroid Plexus Organoids upon SARS-CoV-2 Infection, Related to Figure 4
Genes (1381): CD59, TENT4B, EOGT, LNX2, UBE2V2, SCN3B, TXN, DUSP4, EIF3J, FOSL2, OPTN, CABYR, MTHFD1L, JPT1, DIPK1A, FBN2, CDKN2B, DPYSL2, SSPN, SLC1A3, USP9X, RTN1, PSMB1, HBS1L, MAPK1IP1L, TNFAIP3, JMJD1C, MTMR9, PIP5K1A, GTPBP4, AKAP12, OCIAD2, MFGE8, NRIP3, MYADM, RFTN1, SLC30A10, MBNL2, CCT8, RNF181, MAGOHB, FLT1, OSBP, HSPA12A, OTUD3, TRAPPC8, PSG1, ELMO1, THBS1, ATF3, E2F3, TDG, KCTD3, OXCT1, FLRT2, NIFK, GMFB, ONECUT2, TTC1, UXS1, SMAD7, RSPRY1, FGGY, RDH10, LRCH3, HIVEP2, ADM, KRT18, ATXN1, IGFBP3, ETV1, PER2, BGN, DCLK1, SNRPB, CCAR1, RNF19A, KCND2, CDC50A, NPHP3, POU2F3, YWHAG, COPS4, ATP6V0D2, RBBP8, PSMC6, LRRN1, PDE10A, ENTREP1, CSRNP1, FOXP1, DDX47, LGR4, MAP2K4, AMOTL2, CEBPZOS, GNG12, RASSF1, PGK1, FGF5, RABGGTB, WDR26, RND3, DYNLT3, KDM7A, DDIT4, MEX3C, FHIP2A, UBE2J1, ATP6V1D, LRATD2, NSDHL, ABCA12, PPP2R2A, LRRFIP2, PLEKHA8, F11R, PPP1R3B, USP3, RYK, SOX4, SLC35F6, IL11, MMP24, PSMD14, TRIB1, CNR1, PTPN14, ABCA1, ATP5MK, CTH, RRAGA, GPRC5A, TPM4, PTAFR, COL4A1, WARS1, CSNK1A1, EDN2, CNIH4, PDK3, RNMT, NRIP1, CAP1, LAYN, UTP25, RAP1B, HNRNPH3, PTK2, LRRC8B, FLNB, SNRPG, DPM1, ATP13A3, TPM1, CANX, LCTL, MYL12B, IBTK, PTBP2, ARPC3, SERPINA1, EXT1, NRP2, DCAF4L1, FST, LMO7, RPL36AL, PALLD, S100A6, SCP2, DUSP1, NSD3, WASL, CREB5, IQGAP1, DRAM1, USP15, ARID5B, ZBTB10, XPR1, PFKFB4, DERL2, GABRA1, SEPTIN10, SPDL1, VTA1, GTF2E2, SOCS3, GAD1, HBEGF, EHF, RANBP9, PABPC5, TOR1AIP2, PLAA, LBR, SH3RF2, SAMD12, LEMD1, PRKAA2, FARP1, RNF24, TMEM158, LAMC1, OXSR1, ARL5B, PPA1, TNFRSF10B, ELF1, GBP3, H2AZ1, UFM1, MBNL1, CDH2, BLM, SUSD5, FBLN5, BTG2, CAVIN1, FASTKD2, RNASE1, TMEM131L, ZNF215, UGCG, STON1, TTC39C, KBTBD11, SUSD4, DSEL, PTX3, PSTPIP2, RUNX2, REXO2, TRNT1, DSC2, KLHL20, RIMOC1, FAM110C, RBPJ, GRPR, LRCH2, VIM, ARHGEF3, SC5D, ITGAV, KCTD11, KLF7, CCDC6, RASGEF1B, PDP1, WDR75, ETV3, ACTR6, OTUD7B, GRIK4, RPS27L, HES1, KIF13A, KLHL4, LIN7C, FNDC3A, YWHAQ, TMCC3, VPS37A, PTTG1, P3H2, ANO4, GLIPR2, TNFAIP1, SLC25A36, GTF2H1, CA12, PPP2CA, PTN, RARB, MGST1, SETD9, CCNI, NIPAL2, RUNX1, RAN, DLG5, KHDRBS3, ZNF714, KLF10, TPM3, CAMK2N1, SSH1, SKIL, ADAM28, TBC1D19, TUBA1C, CADM2, SPCS3, IRF2BP2, NEK6, SNX25, GRPEL1, CCKAR, TBK1, FAM91A1, PLEKHA1, CDK19, PSMA6, MAP2, S100A11, F2R, TES, CDK17, DCUN1D3, CAV2, ALPK2, ADAM32, SERTAD4, ZNF267, OPRK1, INHBA, SRSF1, WEE1, SPECC1, KDM5B, LRRFIP1, SLU7, MYPN, ACOX2, FHL2, EIF6, TUBB6, ZNF430, SCARB2, CLEC2B, ZNF699, CREM, STX6, JKAMP, ACLY, BTBD1, TUBB, ARHGAP29, MAP4K5, MBIP, ACVR1, DUSP5, MRPL32, PPFIBP1, SEPTIN7, ENO1, HK1, PDK1, CAB39, CCL20, HIVEP3, GABRG2, ADAM9, CYP1B1, ATP7A, MRPL51, JUN, OSTC, RNF217, ANKRD1, FZD6, GARRE1, ANO6, PLEKHG1, RP2, SLFN11, CGRRF1, GRIA1, MB21D2, ZNF566, SELENOI, PFDN4, BEND4, TXNRD1, RPF2, GMNC, HSPA13, AZIN1, GATC, SLC7A1, TOX, FNDC3B, ALCAM, INA, EIF1AX, FSD2, CDC7, TPMT, ATP6V1G1, CRISPLD1, ALS2, TEAD1, DYNC1I2, ANXA2, BMP5, VWA5A, ZFP36L1, UBE2E3, ARRDC3, PRKACB, RRAGD, OSBPL10, OSMR, TPRG1, SRGAP1, SLC5A12, CD274, SHROOM4, IL32, EMP1, NEBL, PICALM, FMNL2, ITGA3, ETS1, ZC3H15, GADD45B, CCT2, PRKAB2, NRP1, RAB3C, RFLNB, F3, ETF1, PITPNB, NUDCD1, FDPS, ADAMTS1, RAB31, MEST, B4GALT5, BHLHE40, SIK2, FBXL2, TAC3, SERPINA3, ACTA2, CDYL, MED18, F2RL2, MYO3B, NUTF2, GCH1, LITAF, FN1, RAB21, WDR47, LRATD1, UCHL3, ALKAL1, LUZP1, NFYB, RBM8A, LRRC59, CDC6, SFRP4, NWD2, PRRG3, AGPAT5, CTNNA1, CNKSR3, CLDND1, MME, DLG1, DCX, MMP10, NUDT9, PMCH, PDCD10, XRCC4, MPHOSPH6, TMC7, EIF4E2, SF3B6, PTP4A1, AOX1, PLS3, CRIM1, AIMP1, AAK1, TRIM55, GCNT1, BFSP1, GART, CYP51A1, MACF1, LMO1, SEC61G, PPP2CB, COPG2, CTNNB1, DSTYK, PDGFB, CDK7, TAX1BP1, GNPTAB, SOCS6, HDAC9, MSMO1, ZCCHC7, MSRB3, KIRREL1, LASP1, HK2, NR5A2, CCNH, IL13RA1, GABRA2, PHLDB2, AK6, AHR, FOXJ3, SMC5, TMEM144, SLC39A10, SSH2, AGPS, VMP1, MAML2, SERPINB8, TRIM22, PTGFRN, DIO2, COG3, DNAJC25, ADAM19, SPOCD1, MSL2, TRIAP1, DIRAS3, CDC27, INSIG2, ATP2B1, RAD23B, RBP1, CD44, MINAR1, BAG5, WWC2, EFCAB5, VCPKMT, STK17B, TUBA1A, CXXC5, NAV1, PANK1, GPATCH4, SEMA3C, F2RL1, ACBD3, IFT57, NTF3, ZNF431, TFB2M, PCNX2, EBLN2, VPS41, PRPS2, MYCN, NFX1, GLRX3, SYNJ2, CCL7, S100A2, NELL1, MRPL30, AMD1, LSM14A, VXN, PPIA, TRMT10C, DCAF1, PELI2, NCOA3, STAMBP, KLHL5, ASCC3, FEM1C, TOX3, MRPL42, CAPN2, MRPL39, PFDN1, SLC16A9, IRGQ, ANGPTL4, CCL2, PDE4B, AHNAK, ZNF462, NFASC, MYO5B, RAPGEF6, COL25A1, IER3, KBTBD8, APOOL, GJA1, RNF182, PTHLH, CNIH1, ACTN4, PAWR, RIMKLA, A2M, MIMS1, FSTL1, GLRX, SYTL2, DDAH1, TCEAL9, CDH13, TANK, RGS4, CSNK2A1, PSMD10, CARNMT1, XRCC5, LSMEM1, BTBD10, ZNF470, MIDEAS, SINHCAF, ZMYM5, TPCN1, KIAA1217, ANKRD45, ETS2, GJC1, MYLK, LHFPL3, DCAF13, NMT2, RCAN1, ZFP36L2, CLK4, TET2, AMMECR1, PPP2R1B, ARF6, BABAM2, VCAN, YWHAH, PAK2, ENC1, FLOT1, MID1, IL1A, LIF, CPEB4, DOCK2, RALA, ZNF585A, PHLDA1, PRDM1, ZNRF3, IGSF9B, DUSP10, UBE2H, BTF3L4, ELL2, DCPH1, JADE1, NAMPT, PMAIP1, RFK, NSA2, MCL1, FJX1, LTBP2, TUBB3, FOXO1, RASA2, SLC2A14, GBE1, WDHD1, ATP6V1C1, RALYL, LDLRAD4, CORO2A, CDH6, RBMS2, LOX, B3GALT2, ARSJ, ITGB3, YBX3, YAP1, MXD1, CXCL6, ZFHX4, DHX29, DACT1, BZW1, PGM2L1, KDM3A, ELP3, NIP7, CDKN3, TGFB3, CALD1, ELK3, RAB3GAP1, RAB30, DAPP1, S100A10, OGFRL1, NT5E, BHLHE41, GEM, WSB1, RAB9A, PRKCB, SLC1A1, THADA, TSPAN5, DKK1, UBQLN1, ETV6, COL17A1, MICU3, HIVEP1, ERRFI1, ZNF207, NOC3L, IL1RAPL1, VCL, GNPNAT1, BCL6, COTL1, MRTFA, REST, EDIL3, SNCA, SLC19A2, RFX7, LATS2, NRG1, SLC43A3, SGK1, EEF1E1, CD55, ZNF281, YWHAB, TCIM, CTHRC1, PFKFB3, PPIL4, DMRTA1, PDGFC, SERPINB6, EPCAM, TIMM17A, CD68, PPP1R3C, BTG3, TGIF1, DIP2B, HERC3, C3orf52, SCN3A, TMSB15B, TM4SF1, BRIP1, ME2, ARAP2, GCSAM, GPR63, OGA, ANG, UBFD1, PIM1, BLID, TUBA1B, FAM221A, C2CD4A, SERTAD2, SH3BGRL2, SNAP23, PCSK7, CADPS, LRRC8A, PRKCI, PUM3, ATP6V1B2, CRY1, SCIN, PALM2AKAP2, KIF5C, RAB12, ZNF484, TDO2, IDS, YBX1, DEPDC1B, LRRC8C, CHN1, PCDH7, ANKRD33B, TIMP3, SPIRE1, RCOR1, TM4SF18, FAS, EHD4, TXNDC9, MYL6, OTUD6B, MFAP4, GADD45A, EML1, WDR1, FAM219A, UHRF2, SMURF2, SLC25A32, PYGO1, HIF1A, CNTN2, AP1S2, THOC7, CELF3, PVR, GPNMB, YTHDC1, SIX1, FBXO38, SGPL1, CTSV, KPNA4, NCOA7, GBP1, C2CD3, NABP1, RYBP, CSTF3, STAM, MMADHC, IPO5, AKAP6, RAP2C, UBA6, IVNS1ABP, NEDD4, CCSAP, CAPZA1, SERPINB2, INTS13, MTMR7, PAICS, MYH9, GTF2H2C, PTPN12, ANXA13, IL18, ZNF850, MATN3, TNC, GNAQ, SNIP1, ERI1, GPR87, SEMA3A, FAM177A1, COL1A1, OR51E2, MYO1E, AFF4, RHOBTB3, XRN2, RBM24, MNAT1, SLC4A7, ASPN, MTREX, IL1RAP, PAM, MRPL13, STOM, STK38, CLIP4, SCD, MAPRE1, TRAM1, DDR1, MEX3A, AAGAB, NUP153, CCDC50, BAALC, RBFOX2, LLPH, HACD1, TSC22D2, ADTRP, AIF1L, NRCAM, ACSL1, TMT1B, UBA2, LACTB, GPCPD1, KCMF1, TMSB10, OSER1, PRSS12, MBD2, PDLIM3, PTRH2, SSR3, CD24, FGF1, UGDH, APOBEC3B, ARL14, ITGA5, HSD17B2, HKDC1, LIMA1, UBE2D1, GABRA5, RBFOX1, SEC24A, TUFT1, SAT1, BMAL2, CHST7, LEMD3, POMP, CCN1, TERF1, SPRY4, PYGL, ACTB, SBF2, G3BP2, UAP1, VBP1, AHNAK2, IER5, SLC9A7, APBA1, FOXC1, CPA4, NME1, MYL12A, NOP58, ARPC2, ZMAT3, WDR89, VAMP5, EVA1A, GBA1, COL8A1, TSLIG2, MRPL50, RARS1, DKK2, SRP72, CSGALNACT2, PPP4R1, HMOX1, CLK1, EDARADD, STXBP5, RASSF3, ACAT2, RBMS1, VPS4B, CD83, SLC15A5, TNS3, STMN2, CDCP1, SMIM17, UBL3, MYOF, PRPF38B, EPS8, NTRK3, VSNL1, HDAC2, PRKAA1, CLIC4, NLN, KRAS, MED21, SAMD4A, NUAK2, ZNF286A, PGRMC2, ENAH, LPP, MET, GPN1, GFRA1, RBPMS, VASH2, LRRC20, UHRF1, HPS5, THOC3, ST7, SLAIN2, APOL4, TRIO, CD46, LAMC2, GABRB2, NOX4, FGFBP3, GTF2E1, RNF169, CHD1, ITSN1, AJUBA, GASK1B, OXTR, ASAP1, ZBTB2, UBP1, APC, PELI1, SYTL4, ANKRD13A, NFIL3, FZD8, NID1, SLC35E1, NDRG1, NCAM1, NRAS, CLDN1, PEG10, BACH1, USPL1, PDLIM1, CORO1C, DIS3, ZNF641, SFR1, STARD3NL, ATCAY, HEATR1, ITGB1, RGL1, PTP4A2, MTAP, VPS35L, AP3S1, SLC7A6, GTF2F2, STC2, ZNHIT6, SVIL, RNF11, SIX4, BACH2, IFRD1, KLHDC10, RAB32, DENND2B, MRPL1, MAN2A1, ZNF597, CPEB2, TMSB4X, SPRED1, KPNA2, ERO1A, GPR137B, KIF1B, NUP88, IL17RD, RBM7, NOA1, FERRY3, SERAC1, GPX8, ZSWIM6, XPO6, NUAK1, MTCL1, SLC16A2, SMAP1, ZNF582, MAPK6, BLOC1S2, WWTR1, PNP, GABRG1, BAG4, GLIPR1, MARVELD2, SULT1C4, IDI1, DGKA, DHX15, ZYG11B, DLC1, TMEM81, TNFRSF12A, PPFIA2, HNRNPA3, P4HA2, NES, TSTD2, KCNH8, RLF, HMGCS1, TRIM2, PSMD12, FBXO32, ABCE1, HS3ST3A1, RAE1, ATXN3, NUDT10, SACK1B, SLC20A1, COPS2, SLC26A7, PMEPA1, FAH, TAGLN, RAB11FIP5, MYC, MMP1, ICAM1, CDC5L, AADAT, DDIT4L, RAI14, TMEM167A, LETM2, HIPK2, AMTN, HGF, RBM27, PPP3CA, UBASH3B, KLF6, ZNF738, RIOK3, MTMR3, CTTNBP2NL, DOP1B, MINDY2, UBE2W, CST6, MSN, LMOD1, TMEM45B, CCNG2, THSD7A, KLHL14, LARP1B, ZNF670, MAP7D3, BLACAT1, CCNL1, ANKRD13C, KLF5, ANXA3, ARL4A, BTLA, TMOD3, CDH11, DUSP6, SGTB, HMGCR, ABCC5, ACTN1, PPM1D, RPE, FRMD6, ATOSA, CYLD, MAP4K4, PDIA6, PLS1, KCNQ5, KCTD4, CCN2, ASB15, ABHD12B, MITD1, CALM2, PCGF5, SLC35G1, POLR2B, EXOSC9, GLS, PDZD8, ITGB6, MYL10, PDE5A, SPRY2, PRSS23, KCNA3, FRYL, CCDC85C, RAB22A, MAP3K7, ARL8B, C11orf91, UMPS, RAC1, ATP8B1, RGS2, NPC1, SIRT1, ITPR2, SNTB1, TMEM200C, YWHAZ, PARPBP, ABHD2, MFAP5, ABL2, RNASE4, COL11A1, PIP4K2A, WDR3, BLOC1S6, SOX11, NEDD9, TSPAN2, MAFF, DCP1A, CDH18, DYRK1A, KL, SNRPD1, NFIB, TBC1D23, TMX1, ACTR2, AXL, HPRT1, DAB2, INPP5F, DNAJC6, PDLIM5, MORF4L2, TARDBP, NUP58, FNBP1L, SLC1A2, TOR1AIP1, IFITM2, LIPG, FCF1, EDN1, RAB8B, TNFRSF9, DHCR24, PARVA, RGS5, LAMA3, CSRP1, SSBP1, SEL1L3, CLDN6, BIRC3, SIPA1L2, S100A13, SHOX2, HMGA2, CAP2, RNF111, PCSK5, COX15, FERMT2, MDM2, FTSJ3, ROR1, STMN1, TMEM165, DNTTIP2, AMOTL1, KBTBD2, NUDT15, NCALD, ANXA1, FHL1, HAPSTR1, SUPV3L1, FLVCR1, STEAP3, IPO7, BNIP3L, LAPTM4B, SHROOM3, NKRF, CFI, PLAU, CDC42, AIG1, CXCL8, PABIR2, SMS, YY1, RAP2B, FRG1, B4GALT6, FBLIM1, IKBIP, TUBA4A, PPP4R2, POLR2H, ZNF561, NT5DC3, PTTG1IP, ARHGEF12, ZWILCH, CWF19L1, USP12, ODAM, MAMDC2, L3HYPDH, RIMS1, S100A16, ERBIN, RPS6KA3, XIRP1, EPPK1, FSTL5, RLIM, RIMS2, SYT1, RRAS2, IRS1, DST, HMGB3, GPR176, ZDHHC21, ZNF217, HELZ, HPCAL4, NPPB, LGALS3, ACTG2, GALNT13, SYNCRIP, RBIS, ACTR3, MCMBP, TFB1M, PCDH11Y, PFN1, DPYD, TRAPPC2, GOLT1B, ENO2, PRDX6, PLAUR, UTP20, EGR3, SERPINE1, CHD1L, CD47, COL5A2, STK38L, SKIC8, RRN3, RSRC2, TP53BP2, BCL11A, TCEAL7, UHMK1, BBOX1, SPRY1, AKT3, PHACTR4, BPNT2, FGFR1, TSPAN15, NPTXR

Column: mmc3.xlsx-Sars24h_vs_Mock_Down-Unnamed_0
Genes (1071): IGFBPL1, MCRS1, NMNAT3, SIRT2, FAM117A, ERI3, LRRC57, TMED8, GABRR1, CCDC13, PON2, FABP6, AIM2, TMEM86A, CDHR3, MANSC1, FLOT2, ASF1A, DHRS7B, RUFY1, CCDC167, IFT122, SLC39A12, TMEM132C, IDH3G, SPAG17, TMEM106C, TMEM170A, GTPBP8, ARHGAP28, TNFAIP8, TCTN3, RPLP1, GPLD1, CERKL, CDCA7, USP2, PRIMPOL, C6orf118, HECTD4, RSAD2, WRAP53, TARS2, MIF4GD, VRK3, TEX264, CDO1, C2orf15, FAM89A, TMEM185A, GSTP1, SLC40A1, ATP8A1, ODF2, IPO13, KIT, ATP13A5, CSE1L, APPL2, ZNF449, DZIP3, ACVR1C, PSAP, IGDCC3, COA5, OAZ2, LGALS3BP, VANGL1, DMKN, MAOA, CTSC, SYS1, SLC25A12, TCEAL1, EYA1, RCBTB2, GRB14, GALNT5, LAMB1, ATE1, NIM1K, GLB1L2, ALDH6A1, FLVCR2, PRDX2, NDUFC2, HMGN3, DRC9, CCDC170, GDF11, GMPS, ATG16L1, PHKB, IFI27L1, DNAJB12, CARMIL1, CIMAP3, DIS3L, LETMD1, BBS2, TXLNA, DYDC2, DGKG, SERPINB1, DMAC2, TMEM231, PAQR5, EXTL2, STK36, TEKT2, TECR, TBC1D1, SLC12A8, SLC31A1, RPL29, SLC5A3, ITM2A, AQP4, BCKDHA, HPF1, LRRTM3, SND1, KATNAL2, SLC13A3, NCKAP5, NNT, UQCR11, PCBD2, CACNA2D4, TRO, ACADSB, CFAP276, CDHR1, ENPP1, ADAMTS18, CALR, TMEM219, ACE2, RTN4, AKAP13, KCNA5, HNMT, CUX2, CAPSL, RAB3IP, PGCKA1, CKMT1A, TRPV4, TUBB4B, TMEM179B, HIF3A, SERPINF1, IK, SLC5A6, GRHL1, TMEM116, ADD3, ACP2, LMO3, PIERCE2, FH, UNC119, GABRA3, CPQ, DGLUCY, CRYL1, NEK5, NRSN2, NAA38, ATP13A4, NDRG2, SKP2, PTPRC, SLC20A2, OSBPL3, TRAPPC9, SLC25A27, GEMIN8, SGMS1, PRKCQ, CFAP91, SUMF2, RETSAT, LMAN2, EPHX1, CALN1, SDHA, CDK5RAP2, ECEL1, MPC1, TTC21A, SLC25A6, ST6GALNAC5, CLTRN, CNGB1, RASSF5, PCBP4, IL5RA, LDB2, TPP1, ATP6AP1, CLUL1, ITPKB, GNB3, NDUFS2, ETFDH, FREM2, LRIT2, PLPP3, CDIN1, LTBP1, DHRS3, GTF2I, ELL3, PBX1, C4orf33, ID2, CPVL, MSI2, SLC24A4, IFI27L2, ACSF2, ROPN1L, CISD1, CFAP54, CA14, SLC22A17, NELL2, DNAAF1, RIOX2, CHMP2A, SRGAP3, TMEM232, TMEM94, NCBP3, TCTN2, WFIKKN2, SKA1, RSPH1, CUL7, CYFIP1, DNMBP, ADHFE1, CCDC40, DYNC1I1, PDSS2, ST18, ASXL3, GIPC2, HERC1, PDE8A, PLA2G4A, GNPAT, SLIT3, EMP2, MERTK, NPR3, GDPD2, AMT, WDR17, KCNMA1, RPS14, HS6ST3, GON7, HYCC1, TOB1, ADCK1, BRME1, MPPE1, VWA3A, GPR155, TAOK3, SFRP5, PIH1D1, DOCK5, SLC4A5, ETFA, COX6A1, MAP1A, PHPT1, BLVRB, CPNE8, STX16, ALDOA, ELOB, C22orf23, CADPS2, DSN1, PLEKHB2, ATRAID, KCNIP1, GMCL1, BLNK, ATP11C, MRPS6, ASPH, VPS36, CFAP45, AIFM1, NANS, RASSF4, CYP27A1, NDUFA13, AK8, CTSD, DDOST, EXOSC10, MYO3A, PHYHIPL, CASQ1, ILK, CCNL2, MAPK1, CYB5R1, IVD, ZMYND10, RGS9BP, GBA2, JAK2, ABAT, NYNRIN, SERPING1, PER3, NUDT7, CC2D2A, RAB36, AUP1, PCBD1, PLD3, PRR14L, PRMT2, PRPF38A, IRF6, SNTA1, HPS4, MON1B, KAT6B, NUP62CL, WDR49, SNAPC5, PARVB, SNX3, ATP6AP2, PLTP, FZD5, APH1B, CPS1, KBTBD7, HTR2C, LRRC27, ERP29, EPAS1, ADAMTS6, LGMN, P4HTM, GPR85, OGDHL, KLHDC8B, CFAP126, ACAT1, PDZRN4, TCN2, FAM107A, SLCO3A1, TC2N, RAB41, TEX2, NME9, SLC23A2, HERC6, SAXO4, CIAO2A, TBC1D30, BMF, COBLL1, SPACA9, RAB4A, MMS22L, TMEM69, CCDC28B, PAG1, ZSWIM5, DNAH12, SPTLC3, FGD4, TRAF5, CYFIP2, TIMM17B, USH2A, SYBU, SAXO6, CLXN, ECH1, TSNAXIP1, CDKL2, ZNF75D, CFAP47, FAM161A, FAM216B, KIF4A, UBXN11, CD164, HPGD, DMRT3, KIAA0753, SOX5, DEPDC7, GALM, PRICKLE1, LRRC18, C1QL3, EFHC2, CTTN, PAK5, MDP1, ACBD7, SUGP2, SEC13, SLC13A4, ADRA2C, PPP1R1B, DAXX, SDHB, GCLM, RIDA, B3GLCT, NCAPH, MAGEH1, FRAS1, TLE4, RPA2, BTN3A1, SLC22A8, ATP5MC3, ZNF684, COX14, MDH1B, SCN4B, CCDC138, HDC, UCKL1, GUSB, MS4A8, RPL3, NPL, GSTM4, ZNF474, ABCD2, KIAA1328, CTDSPL, TDRD7, KMT2B, BTN3A2, LINGO2, CFAP144, LRP2BP, MORN5, PPIF, PFN2, TTC5, ITM2B, CCDC191, APOE, GALT, KDM5D, TAF4B, MRPS18A, BLVRA, NUCB1, TACR3, TFIP11, CHCHD5, INSR, PACRG, TBC1D31, ATP5F1B, SNCAIP, MLXIP, PTGS1, MPP1, SLC9D1, BRD1, WIF1, CNTN5, EPB41L4B, STARD13, CTCF, MIA2, SERINC5, CAMK2G, CEP128, PTRHD1, SOSTDC1, MED11, ANKFY1, CPNE2, METTL21A, CLDN19, POLR3E, PECR, PPARA, ARR3, PAMR1, TUBGCP3, TLR4, USP39, SLITRK6, C20orf96, NDUFV2, TMEM218, BST2, TIMM10B, PLOD1, PTGDS, ARL2, DENND1A, ART3, NDUFS7, SLC24A3, RPUSD4, MTRF1L, WDR91, SPATA20, SCN11A, C12orf57, COQ4, EMX2, SNX30, WDR7, NIBAN1, GPI, SPATA18, LYRM4, XYLT2, CLDN5, FMN1, DPY19L2, F5, FAM111A, SLC4A10, CUL9, TMEM8B, ICMT, ZNF875, AAR2, DPF2, AKR1C8, CCDC33, FHAD1, LINGO1, TENM4, NEK11, COX11, SLC16A12, LPAR4, CFAP100, SUCLG2, RNF144A, GCC1, PPDPFL, NARS2, SELENBP1, DNAH11, LRRC52, RNF157, DEPDC1, PPP2R1A, TMC5, MRPL15, NPY1R, LRSAM1, PIERCE1, SPIDR, WDR93, HEMK2, PARS2, GRIK1, ATP1A2, AK1, TAFA1, CNPY4, TMUB2, LAMTOR4, CDK14, HRH2, ST3GAL1, SNTG1, TEKT1, GDPD1, WDR54, SHISAL1, CACNA2D3, CDH3, SERTM1, OTUB2, ABCA4, DR1, NFIC, SLC35A4, NPRL2, WNT5B, SFXN4, GPM6A, CAMK4, MASP1, ACO2, PRDM16, DCAF8, MAP3K19, KIF23, IFIT1, NIT1, PTER, CFAP157, DMXL2, CTSL, SLC2A12, COX8A, SPOCK1, LMBRD1, TMEM72, CBX7, RAPGEF5, FBXW9, AIFM3, FAM47E, MYB, MRM2, IFI6, RPS9, KCNE2, INSYN2A, TMED5, NDUFA8, KLHDC2, PPM1H, SMARCA2, DDX60, SUOX, FAM184A, ANKEF1, NAP1L5, ADCY9, TSEN2, NEK2, TNFSF10, CPXM2, SAMM50, EPHX2, WNT5A, METTL25B, KCNB1, DLEC1, RSPH4A, UBXN10, MAGED2, MLST8, TRIL, AAMP, C22orf15, COL21A1, SPAG6, TTN, VCAM1, APOO, STEAP1B, FGFR2, MARK3, FIS1, MESD, ECHS1, BBS9, MTARC2, EPHA4, SMDT1, PEX11A, PRELID2, RGL2, FOLR1, MKKS, DMAP1, DNAJC19, PHYHD1, ALDH9A1, NDUFAF3, MINDY1, NWD1, EYA2, HACL2, CYP2C18, DPM3, IGSF9, UGT2A1, CSF2RA, EDF1, MAGED1, TBL1X, TMEM120A, SEMA4G, SELENOP, GSTK1, BUB1B, KAT2A, SPTBN1, CACNB2, EBF4, NQO1, NFIA, TM2D1, ERMP1, OPCML, UBXN1, PPARGC1A, SLC44A1, FARS2, EEF2, DNAH3, PAGR1, TM9SF2, ARMC1, PLBD1, SLC4A4, ATF7IP, RABGAP1L, GSTZ1, OCA2, DNAI1, CFAP221, CYB5D2, MCM3, ZNF473, DGKB, NDUFA3, B9D1, SLC5A5, FSTL4, NUCB2, TMEM245, HSD17B12, IDE, SCN5A, CIMIP6, GARNL3, NHLRC3, PAK4, SKIDA1, HEXA, EFNB3, ECSIT, SFT2D3, IFT46, CMPK2, HMGN2, SLC29A3, PCYOX1, BTC, NKAIN3, CFAP58, PPIL6, PNKD, SDK2, CHID1, SNX29, SNTN, PTPA, CALML4, ETFB, SLC15A2, RPL18A, AXIN2, CABCOCO1, PLEKHA6, ANKRD44, OTX2, ARMC2, POLR2L, SSNA1, ASAH1, CYB5R5, FABP5, NANOS1, CIBAR2, SNED1, NFYC, TDRD6, RFPL2, IGFBP5, NUDT19, MMAB, STOML3, FAM234A, CLDN2, CSTPP1, CHRAC1, LARP4B, HVCN1, CFAP107, REEP1, CRHR2, ATP6V0D1, PLCH1, WSCD2, PARM1, GRN, COLEC12, BEX2, ARHGAP18, BKGD, ACSS1, IQCK, MEIS1, BSG, RAD1, FCHSD2, EIF4G3, MRPL43, ZNF32, COA3, RHBDD2, MED12L, GLT8D2, GSTM2, PLCL1, SLC35B4, NLGN3, CDC14B, CYB5D1, DENND2C, VAT1L, TXN2, MBOAT2, PLPPR5, EXOC2, PRDX4, TMEM50B, KLHL3, PIK3AP1, CFAP52, MDH2, VSTM4, ARHGAP20, ZNF852, PLAGL2, PRTFDC1, SELENOW, CNMD, A2ML1, ZSCAN31, COQ9, SEMA6D, H4C3, ZNF862, HYDIN, RGS22, CRY2, LMX1A, TTC31, TOB2, RANBP3L, EDA, TPD52L2, MAP2K6, LRRTM4, ADAMTS9, FAM13C, OSBP2, CFAP43, TSPAN11, COQ5, TMEM14A, LRGUK, GUK1, AK7, ERMAP, HSD17B4, DIAPH1, GPR143, CFAP70, AKR1A1, UQCRC1, SWI5, ARMCX4, PRDX5, MUL1, MBOAT1, S1PR1, SSR4, ID4, CST3, PNMA8A, DRC1, EFR3B, NT5DC1, PCYT1B, CBX5, RBM47, TMT1A, GPC6, CA2, ATP2B2, COX4I2, ISYNA1, ANAPC5, SELENON, HORMAD2, MPV17, DMRT1, CCDC148, MRPS18B, NDUFB7, MVB12B, ASB9, PIR, RHOG, TRMT9B, HIP1, PRDM11, CFAP90, ARHGAP11A, GK, NDUFS8, DENND1B, AGA, FAM227A, BCHE, CCDC141, SLC24A1, ADGRL1, DGAT2, CPA2, CHCHD3, WHRN, TMEM9, NSUN7, ANXA9, DYNLRB2, RSRP1, VPS28, MPC2, SUMO3, DCUN1D2, DNALI1, SPAG4, SSBP2, CCDC178, MAP2K5, PTPRN2, ENPP5, CRADD, LRRN2, NUP62, GPD1L, NR2F1, ABCG1, TANC2, STIM1, TRIM32, SLC38A3, IFI30, RPL13A, THAP3, MYG1, ABHD14B, COG4, KIZ, SLC17A8, TDRD3, NDUFS6, SDCCAG8, CHKA, SLC39A11, POPDC3, RNF167, RABL2A, MPZL2, HIGD2A, CFAP57, PGM5, LIM2, ROR2, RRP9, ELP6, ESRRG, CALM1, STOX1, RAB11FIP2, DPAGT1, COQ10A, UBR7, GOLM1, TBCD, SLC10A7, C1orf115, ANXA4, MUSK, UBE2G2, RRAGB, NAAA, ATP2B3, PROS1, C1S, STRA6, SLC7A8, LYRM7, TLCD2, PLAGL1, FNDC5, EXOC6, COLQ, PPP1R7, TTLL9, VWA8, FBLN1, GOT1, SHC3, SLC22A5, HACD3, CMKLR2, RND2, SMARCD3, SSTR2, EEF1D, PTPN3, PASK, WWC1, KDR, TPPP3, KIF24, SATB2, PIGT, HERC2, SNX2, COPS7A, PARD3B, CFAP299, ADAMTS17, IFT172, IDH1, SLC41A1, CKB, ANAPC11, TMEM59, THRB, VPS51, STRC, SPAG8, RPN1, PSMB10, CACHD1, FAXDC2, USP11, BTN2A2, CZIB, PEX12, NPR2, RPS2, ZHX1, ITPR1, MISO1, SLC24A2, RAVER2, TREX1, APLP2, GALNT12, SAMHD1, STPG1, FDXACB1, PTPRM, NEFH, CFAP20, TRMT112
